Paper: PMC6779875
Gene lists read by software from the paper's tables and supplementary files (Rummagene). Names were converted to human gene symbols, whatever the organism studied; row order is not kept.

Column: 41525_2019_98_MOESM3_ESM.xlsx-Supplementary_Table_1D-Table_S1D_Constrained_and_brain-expressed_genes_impacted_by_deletions_in_two_or_more_cases
Caption: Supplementary Data 1
Genes (20): ABR ANKS1B ASTN2 DCTN2 DLC1 DLGAP2 GALNT13 GNAL GRID2 KIF5A LAMP1 LDLRAD4 METRNL MKRN1 MYH9 NRXN1 NRXN3 PTPRK SEH1L SPOCK1

Column: 41525_2019_98_MOESM3_ESM.xlsx-Supplementary_Table_1E-Table_S1E_Brain-expressed_genes_impacted_by_duplications_in_two_or_more_cases
Caption: Supplementary Data 1
Genes (53): AMN1 APRT ATXN7L3 BAALC BCAT1 BDH1 CARHSP1 CD24 CDH15 CHMP1A CLN8 DIPK1C DNAJC15 DUT EAPP EXOC3 FAIM2 GLOD4 GNG13 HSBP1 HYPK KNDC1 LIN7B MPG MPLKIP MRPL36 MRPS33 MT1F MT1G MT1M MT1X NDUFS6 NDUFV1 PCMTD2 PDIA3 PLA2G4C PLBD2 PPFIA3 PSMB4 RIMKLB RNF19B RPL35A RPS3A RUNDC3A SELENBP1 SERF2 SNRNP70 SYNM TMEM158 TMEM54 TYMS UBTF VPS53

Column: 41525_2019_98_MOESM3_ESM.xlsx-Supplementary_Table_1G-Table_S1G_NDD_genes
Caption: Supplementary Data 1
Genes (1065): AAGAB ABCD1 ACHE ACSL4 ACTB ACTC1 ACTG1 ACVRL1 ADA ADAMTS1 ADAMTSL3 ADCY3 ADCY8 ADGRG1 ADGRL3 ADK ADNP ADRA2A ADRA2C ADSL AFF2 AGA AGAP2 AHDC1 AJM1 AKAP9 AKT1 AKT3 ALDH3A2 ALG12 ALG13 ALG3 ALG6 ALG8 ALG9 ALX4 AMPD1 AMT ANK2 ANK3 ANKH ANKLE2 ANKMY2 ANKRD11 ANOS1 ANXA1 AP1S2 AP4B1 AP4E1 AP4M1 AP4S1 APBA2 APC APH1A APP AR ARFGEF2 ARG1 ARHGAP18 ARHGEF9 ARID1A ARID1B ARL13B ARL6 ARSL ARX ASB15 ASH1L ASPM ASTN2 ASXL1 ASXL3 ATP10A ATP2A2 ATP2B2 ATP6AP2 ATP6V0A2 ATP7A ATP8A2 ATR ATRX AUTS2 AVPR1A AVPR2 B3GALT5 BAG3 BAZ2B BBS1 BBS12 BBS2 BBS4 BBS5 BBS7 BBS9 BCKDHA BCKDHB BCKDK BCL11A BCL11B BCOR BCR BDNF BMPR1A BMPR2 BOD1L1 BRAF BRCA1 BRCA2 BRINP2 BRWD3 BTBD9 BTK C1QTNF3 CA8 CABIN1 CACNA1A CACNA1C CACNA1D CACNA1E CACNA1F CACNA1H CACNA1I CACNA2D3 CACNB2 CACNG2 CALHM2 CAMKK2 CAMTA1 CAPN12 CAPRIN1 CASK CBL CBS CC2D1A CC2D2A CCDC68 CCT4 CDC42BPB CDH1 CDH13 CDH15 CDH19 CDH2 CDH7 CDK13 CDK5RAP2 CDKL5 CDKN1C CELF4 CENPC CEP135 CEP152 CEP170 CEP41 CEP63 CERT1 CGNL1 CHAMP1 CHCHD3 CHD2 CHD4 CHD7 CHD8 CHKB CHM CHMP1A CHRDL1 CHRM3 CHRNA3 CHRNA4 CHRNA5 CHRNA7 CHRNB4 CIB2 CIBAR2 CIC CILP2 CLASP1 CLCN3 CLCN5 CNKSR2 CNNM2 CNOT3 CNR1 CNTN4 CNTN5 CNTN6 CNTNAP2 CNTNAP4 COG1 COG8 COL11A1 COL1A1 COL2A1 COL3A1 COL4A1 COL4A5 COL5A1 COMMD1 COMT CPAP CPLANE1 CPLX2 CRBN CREBBP CRIP3 CRIPTO CRYBB2 CSMD1 CSNK2A1 CTCF CTNNA2 CTNNA3 CTNNB1 CTNND2 CTSA CTTNBP2 CUL3 CUL4B CUL7 CUX1 CYB5R3 CYBB CYFIP1 D2HGDH DAG1 DAPP1 DBH DBT DCLK2 DCX DDC DDX18 DDX3X DDX53 DEAF1 DENR DGKI DGKZ DICER1 DIP2A DIP2B DIP2C DISC1 DKC1 DLD DLG2 DLG3 DLG4 DLGAP1 DLGAP2 DMD DMPK DMRT1 DNAH5 DNAH8 DNM1 DNM1L DNM3 DNMT3A DNMT3B DOCK6 DOCK8 DOK6 DPM1 DPP10 DPP6 DPYD DPYSL2 DRD1 DRD2 DRD3 DRD4 DRD5 DSCAM DSG2 DSP DYNC1H1 DYNC2I1 DYRK1A EBP EDA EDDM3A EDNRB EEF1A2 EEFSEC EFNB1 EFR3A EFTUD2 EGFL7 EHMT1 EIF3D ELAPOR2 ELAVL2 ELAVL3 ELN ELOVL4 ELP4 EMSY ENG EP300 EP400 ERBB4 ERBIN ERC1 ERCC1 ERCC2 ERCC3 ERCC5 ERCC6 ERCC8 ERLIN2 ERMARD ESR1 ESYT2 ETFB EXOSC3 EXT1 EXT2 EYA1 EYA4 EZH2 F8 F9 FAM47A FAN1 FANCB FAS FBN1 FBXW11 FEZ1 FGD1 FGF10 FGF14 FGF17 FGF2 FGFR1 FH FHIT FKRP FKTN FLCN FLG FLNA FLNC FLRT3 FMR1 FOXC1 FOXC2 FOXF1 FOXG1 FOXL2 FOXP1 FOXP2 FRMD3 FRMD7 FTSJ1 FUCA1 FXR1 FZD4 GABRB2 GABRB3 GABRG1 GAD1 GALC GALE GAMT GATA2 GATA3 GATA4 GATA6 GATAD2B GCH1 GCNT2 GDF5 GDI1 GFAP GFOD1 GFRA2 GGNBP2 GIGYF1 GIGYF2 GJA5 GJA8 GK GLA GLB1 GLI2 GLI3 GLMN GLO1 GNAI1 GNAO1 GNAS GNPTAB GNPTG GPC1 GPC3 GPC4 GPHN GPR151 GPR37L1 GRAMD1B GRIA1 GRIA3 GRID1 GRID2 GRIK2 GRIK3 GRIK4 GRIK5 GRIN1 GRIN2A GRIN2B GRIP1 GRM1 GRM3 GRM5 GRM7 GRM8 GTF2H5 GUCY2D GUSB H1-4 H3-4 HAPLN4 HCCS HCFC1 HCN1 HDAC4 HDAC8 HDGFL1 HECTD4 HECW2 HIVEP2 HIVEP3 HK1 HKDC1 HLA-B HLA-C HMGN1 HNF1B HNRNPK HNRNPU HOXD13 HPRT1 HSD17B10 HTR1A HTR1B HTR1E HTR2A HTR2C HTR3B HUWE1 HYCC1 IDH2 IDS IDUA IER3IP1 IFNAR2 IGF1 IGF1R IGSF9B IKBKG IL1RAPL1 ILF2 INPP5E INTS6 IQSEC2 IRF2BPL IRF6 ITGB3 ITIH3 ITIH4 ITPR1 ITSN1 JAG1 JAK2 JARID2 JUN KANSL1 KAT2B KAT6A KAT6B KATNAL2 KCNB1 KCNH1 KCNH2 KCNJ10 KCNK9 KCNQ1 KCNQ2 KCNQ3 KCNT1 KCNT2 KCNV1 KCTD13 KCTD14 KCTD21 KDM5B KDM5C KDM6A KDM6B KIAA1586 KIF11 KIF1A KIF6 KIF7 KIFBP KIRREL3 KLHL20 KMT2A KMT2B KMT2C KMT2D KMT2E KMT5B L1CAM LAMA2 LAMB1 LAMP2 LARGE1 LARP7 LDLR LEMD3 LHX4 LIMCH1 LIMS1 LMNB1 LMOD2 LMX1B LRCH2 LRP2 LRRTM4 LZTFL1 LZTR1 MACROD2 MAGEL2 MAN1B1 MAOA MAOB MAP2K2 MBD4 MBD5 MBOAT7 MBTPS2 MCOLN1 MCPH1 MECP2 MED12 MED13 MED13L MED17 MED23 MED26 MEF2C MEN1 MET MFRP MGAT2 MIB1 MID1 MIF MITF MKKS MKS1 MLH1 MMP16 MNX1 MOCS1 MOCS2 MOV10 MPDU1 MPLKIP MSH2 MSH5 MSH6 MSL3 MSX2 MTAP MTM1 MTOR MYBPC3 MYCN MYH10 MYLK MYO5A MYO9B MYOM1 MYT1L NAA10 NAA15 NAALADL2 NAGLU NAV2 NBEA NCAPG2 NCKAP1 NDE1 NDP NDUFA1 NDUFA13 NECTIN1 NEDD4 NEDD9 NEGR1 NET1 NEU1 NEXMIF NF1 NF2 NFIA NFIX NHS NIN NINL NIPBL NKX2-5 NLGN1 NLGN3 NLGN4X NODAL NOS1AP NOTCH4 NPC2 NPVF NR0B1 NR3C2 NR5A1 NRAS NREP NRG1 NRGN NRIP1 NRXN1 NRXN3 NSD1 NSDHL NSUN2 NT5C2 NTRK2 NUAK1 NXPH1 NYX OCRL OFD1 OPHN1 OR13F1 OR52M1 OTC OTUD7A OTX2 OXTR P2RX5 P4HA2 PACS1 PAFAH1B1 PAH PAK2 PAK3 PAK6 PARD3B PAX2 PAX3 PAX5 PAX6 PAX9 PBX1 PCDH11X PCDH19 PCDHAC2 PCNT PCSK5 PDHA1 PER2 PGAM5 PGK1 PHB1 PHEX PHF2 PHF21A PHF3 PHF6 PHF8 PHIP PHRF1 PID1 PIGL PIGO PIGV PITPNM2 PITX2 PKD1 PKD2 PKP2 PLCB1 PLCB2 PLP1 PLXNA4 PLXNB1 PMM2 PMP22 PMS2 PNKP PNMT PODXL POGZ POLE POLR3A POLR3B POMGNT2 POMT2 PON1 PORCN POU3F2 PPM1D PPM1H PPP1R13B PPP2R1A PPP2R5D PPP3CC PQBP1 PRDX6 PREX1 PRICKLE1 PRICKLE2 PRKCA PRKCB PRKG1 PRKN PRODH PRPS1 PTCH1 PTCHD1 PTEN PTHLH PTK7 PTN PTPN11 PTPRD PTPRK PTPRN2 PTPRT PUF60 PUM3 PURA PXMP2 PYGO1 PYHIN1 QDPR RAB18 RAB2A RAB39B RAB3GAP1 RAB3GAP2 RAB40AL RAB43 RAC1 RAD21 RAF1 RAI1 RALGAPB RANBP17 RAP2A RARS2 RASA1 RB1 RBBP8 RBFOX1 RBM27 RECQL4 RELN RET RGS4 RHOA RIMS1 RNF135 ROBO1 ROBO2 RP2 RPL15 RPS17 RPS19 RPS24 RPS26 RPS6KA3 RS1 RSRC1 RTTN RUBCN RUNX1 RWDD4 RYR3 SAE1 SALL1 SALL4 SATB2 SBF1 SCN1A SCN2A SCN8A SCN9A SDHB SDHC SDHD SEMA3A SEMA5A SET SETBP1 SETD1A SETD2 SETD5 SF3B4 SFN SGCE SGCZ SGSH SGTB SH2D1A SHANK1 SHANK2 SHANK3 SHH SHOC2 SHOX SHROOM4 SIL1 SIM1 SIX3 SKI SLC12A2 SLC12A5 SLC12A6 SLC15A3 SLC16A12 SLC16A2 SLC17A5 SLC19A2 SLC1A1 SLC25A15 SLC25A22 SLC2A1 SLC2A9 SLC35A2 SLC35B1 SLC35C1 SLC38A10 SLC38A7 SLC45A1 SLC46A1 SLC4A10 SLC4A4 SLC6A1 SLC6A2 SLC6A3 SLC6A4 SLC6A8 SLC7A10 SLC7A3 SLC7A5 SLC9A6 SLC9A9 SLIT1 SMAD3 SMAD4 SMAD6 SMARCA2 SMARCA4 SMARCB1 SMARCC2 SMARCE1 SMC1A SMC3 SMS SNAP25 SNAP29 SNAP91 SNURF SNX16 SNX19 SOBP SON SORCS1 SORCS3 SOS1 SOX10 SOX11 SOX2 SOX3 SOX5 SOX9 SPAG17 SPARCL1 SPAST SPRED1 SPSB1 SPTAN1 SRCAP SRD5A3 SRR SRSF11 SRY ST3GAL3 STIL STK11 STK32B STS STT3A STX1A STXBP1 STXBP5 SUMF1 SUOX SYN1 SYNCRIP SYNGAP1 SYNJ1 SYP SYT1 SYT14 TAF13 TAF6 TAOK2 TAP1 TBC1D24 TBC1D31 TBCE TBL1XR1 TBR1 TBX15 TBX20 TBX22 TBX3 TBX5 TCERG1 TCERG1L TCF12 TCF20 TCF4 TCF7L2 TCOF1 TCTN3 TECR TERF2 TERT TET2 TFAP2A TFAP2B TGFBR1 TGFBR2 TGIF1 TH TIMM8A TLE1 TLE3 TLK2 TMEM132D TMEM138 TMEM165 TMEM216 TMEM231 TMEM237 TMEM67 TMLHE TNIK TNNI3 TNRC6B TP53 TP63 TPH1 TPH2 TPK1 TRAF3 TRAPPC2 TRAPPC9 TRIB2 TRIM26 TRIM32 TRIO TRIP12 TRPC6 TRPM1 TRPS1 TSBP1 TSC1 TSC2 TSEN2 TSEN54 TSPAN7 TSSK4 TTC3 TTC8 TTN TUBA1A TUBB2B TUBB3 TWIST1 UBE2A UBE3A UBE3C UBN2 UBR5 UGT2B17 UNC79 UPF3B USP15 USP24 USP45 USP54 USP7 USP9X VCX3B VEGFA VHL VIL1 VIPR2 VLDLR VPS13B VRK1 WAC WASHC2C WASL WDFY3 WDR1 WDR45 WDR59 WDR62 WDR81 WT1 WWOX XIAP YAP1 YTHDC1 YWHAB YWHAE YWHAG YWHAH YWHAQ YWHAZ ZBBX ZBTB18 ZBTB20 ZC3H14 ZC3H4 ZC4H2 ZDHHC9 ZEB2 ZFAND4 ZIC2 ZIC3 ZMYM5 ZMYND11 ZNF234 ZNF41 ZNF423 ZNF518B ZNF521 ZNF559 ZNF592 ZNF674 ZNF711 ZNF804A ZNF92 ZSCAN2 ZWILCH
